Paper: PMC12185650
Gene lists read by software from the paper's tables and supplementary files (Rummagene). Names were converted to human gene symbols, whatever the organism studied; row order is not kept.

Column: 122_2025_4934_MOESM2_ESM.xlsx-Table_S5-Unnamed_1
Genes (6): HDAC11, HDAC2, HDAC3, HDAC5, HDAC9, SSX2
